Paper: PMC7529458 (part 5 of 5)
Source: Rummagene, which extracts columns of genes from supplementary tables. Genes are given as human symbols even where the study used another organism, and not in the table's order.

Column: elife-59885-fig7-data1.xlsx-Figure_7-figure_supplement_1-Gene_names
Genes (1581): SCAF8, EIF3H, TMEM245, SCAMP1, GTF3C2, FLNA, SHTN1, RPRD2, RPTOR, MCM2, SORBS3, GPKOW, NFAT5, PRPF38A, ATRX, AKAP1, SH3PXD2B, DYNC1H1, RNF169, NAF1, TANK, OTUD4, CNOT2, DNAJA1, YY1, MAP3K20, CAMSAP2, MFAP1, SRGAP2, GCN1, SNRPC, FERMT2, NIBAN1, RPL12, STRBP, KTN1, MAP3K21, GTPBP1, ASPM, NFKBIE, HLA-C, RNF214, PTPN2, UBAP2, ARFGAP3, COPA, BEGAIN, NUP188, RANBP2, LIG3, CHAF1A, SETX, NCOR1, SNW1, HNRNPH1, HMCES, STT3B, RPS2, PHAX, TCOF1, LYAR, ASCC3, ORC1, ABCC4, NFIC, BCL9, ANKRD39, NCOA2, RBM15, SCRIB, SLC7A5, RBMX, WIZ, NASP, LEO1, HSPB8, GATAD2A, ZNF326, PPIA, KIAA1671, PIK3C2A, ESYT2, UBR4, PKP3, LRCH1, TFIP11, DDX55, PGM2, SASS6, RBM17, TBCC, ERBB2, BPTF, USP6NL, HIP1, VPS26A, SYDE1, HUWE1, MLF2, FARP1, CYB5B, RING1, C19orf47, SGTA, ALKBH5, PHKA2, G3BP1, TJP2, HNRNPR, ACBD6, GPCPD1, UFD1, WDR11, ZNF592, TACC2, BCR, BUB1, KLC4, ARHGEF16, RSRC2, VPS50, TSC1, UBE2O, CNOT12, CIAPIN1, NUP107, MYO1C, PPA1, PRCC, PAK1IP1, FOXP4, DDX5, ATXN2, BRD4, ZRANB2, NOSIP, MTA3, WAC, ASAP2, BCAR3, DDX42, FOSL2, GTF2F1, PABIR1, ARHGEF12, FANCD2, TAB3, ITPK1, NCK1, HSPD1, RBM39, RSF1, LGALSL, CLTA, SMAD2, SRSF6, SAMD1, ARL6IP6, PCDH7, DFFA, ELP1, PPP6R2, RAD18, FLNB, CFL1, HSP90AA1, RBM4, SUB1, SYNJ1, PPP1R18, NECTIN2, YRDC, THOC5, SLC12A4, RPS17, NCKAP5L, RRP7A, RIF1, AKAP13, COPS8, GOLGB1, SPTBN1, SGPP1, PPIP5K2, HNRNPUL1, PRRC2C, CCAR1, H1-10, NUP50, DBNL, SPATS2L, SUN1, STIP1, HNRNPM, CPSF4, HTT, CTNNA1, DSG2, FANCI, BAG6, CTU1, AP3B1, PLEKHG3, SKP2, R3HDM1, TPD52L2, PCBP1, CTNNBL1, HNRNPU, PROSER2, LYN, CFAP298, BAZ1A, STRN4, DDX3X, POP1, ZNF644, MCM7, ZMYND8, EIF4ENIF1, EPB41L1, EME1, KHSRP, RASAL2, GIGYF2, EPS15L1, NUFIP2, NHERF1, NCOR2, EIF4EBP1, VAT1, GRIPAP1, FHOD1, MTRR, STUB1, TCERG1, UBE2S, TRIT1, SENP6, NKTR, PEX19, AHCTF1, NUDC, SMNDC1, KLC1, RPS6, UCKL1, CDK7, EIF3B, BUB1B, RRP8, UPF2, SSRP1, PRC1, ERICH1, WDR46, SRFBP1, EXOSC10, RPL23A, ZFYVE9, NONO, EIF4G1, ZNF639, TOMM70, TIMELESS, YEATS2, STAMBPL1, XPO1, SFPQ, ECHS1, ZC3H14, WDR26, PHACTR4, CDCA2, BET1L, XRCC1, VPS37A, NRDC, TKT, PKM, NELFA, TRIM3, NOL3, RPL17, NUSAP1, LSM14A, RER1, TMF1, USP9X, FNBP4, POGZ, BLM, DMAP1, CD83, PPHLN1, CXXC1, MAP2K2, CRTC2, PCNP, TRPS1, SLC43A3, METAP2, ACTN4, EHBP1L1, RSL1D1, HNRNPA3, SAFB, EPPK1, ZYX, NOC3L, NAP1L4, SNUPN, RAI14, KIF18B, EPRS1, RNF31, PPAN, HERC2, PGM1, NOP56, ZNF512B, TRIM24, DKC1, DLGAP5, CDCA5, TNIP1, OSTF1, BRAF, SRSF10, NUP98, SNAP23, SIN3A, AGAP3, TACC3, BNIP2, EPS8L2, PPA2, TRIM29, ESF1, ZNF638, DCP1A, TTF1, ZNHIT2, METTL2B, PKMYT1, CDH10, PPP4R3A, DIDO1, DSP, U2AF2, ABLIM1, MAP2K3, FLYWCH2, NUMA1, RPA1, CCNL2, VCL, ARHGAP5, RPL8, TFDP1, PHLDB1, WDR74, TMEM41B, TOR1AIP1, ACTL6A, ZFC3H1, LARP4B, SYNRG, PPP1CB, TRAFD1, EPB41, TXNDC9, TSNAX, IBTK, GAPDH, SUGT1, TFG, EYA4, CASC3, ARFGAP2, PEBP1, SZRD1, TMEM237, ARPC5L, DIS3L2, HMGCS1, EDC3, TCF12, LEMD3, SUV39H1, ZFYVE16, KIF20A, ROCK1, SETD2, TAF7, LUZP1, BACC1, MYH9, STX4, WNK1, LPCAT2, MPG, XRN2, LARP7, NUCKS1, SACK1H, KNL1, DNAJC1, TARS1, BAZ1B, CDC26, ZCCHC7, SND1, WDR75, SUPT6H, CHD8, TUT7, DAB2, SF3B3, DPYSL2, NIBAN2, SLC12A6, NEDD1, GBF1, JUN, HNRNPH3, CLIP1, EFR3A, SYMPK, ABCB1, ELAVL2, XRCC6, HEATR5B, DNMBP, UNC45A, TOE1, TRIP13, PUF60, MKI67, LIN37, ANLN, TRIOBP, NR3C1, SLC16A1, EIF3E, UBAP2L, TOR1AIP2, MOV10, RNF40, TCF20, RPL29, TAF10, MEF2D, DIP2B, SMARCC2, BRD7, DSN1, PPFIA1, RB1CC1, POLA2, HDLBP, HIVEP1, MTMR1, NUCLEOLIN, BCOR, SAR1A, H1-5, MPRIP, TCEA1, PPP2R5D, GTF3C1, NSFL1C, POLE, ECT2, IRF2BP1, KDM2A, TJP1, CARHSP1, DHX32, MXRA7, CLINT1, PAPOLG, PDAP1, SSX2IP, TP53BP1, CBX8, SRCAP, MTA1, SQSTM1, DUT, PARP4, SET, CEP170, NOLC1, PLS3, TPMT, LRRC40, KRTCAP2, CTPS1, LUC7L2, NDRG1, RRP12, PDE4D, WASHC2C, BOLA1, LIFR, L1CAM, MCAM, ATRIP, FXR2, CHLSN, CCDC86, EFHD2, FTSJ3, RNF20, EIF4A3, AHNAK, RNF113A, CLNS1A, LMNB1, GPRC5A, PRKAR1A, NAV1, RCC1, MYO1E, PACS1, PPP1R10, BZW1, ZKSCAN1, IVNS1ABP, TMCO1, EPB41L2, HOOK1, SON, RPL32, ARHGAP11A, ZNHIT3, PRPF40A, ZDHHC5, KIF18A, DNPH1, SMC4, TOP2A, MIS18BP1, DCP2, LRRC41, MTDH, GTSE1, STAU2, ADAR, TGOLN2, EIF3F, SURF6, SYAP1, ITSN2, CCDC43, MOSPD2, RBM12B, NCOA3, NFATC2IP, HMGN1, BAIAP2, TAF1C, UTP3, PPP6R3, DTL, ZC3H13, MLKL, RAB20, NDE1, NAA30, DCK, PARP1, PDS5A, SMARCD2, SCML2, TPI1, DUS2, RNF14, ITPRID2, MYH10, ARHGAP19, CIC, KIF13A, AGFG1, UHRF1, NMNAT1, BLTP3A, RAI1, RANBP3, EIF1AD, NOP58, DDX20, RPL4, RAB1A, SELENOS, NUP42, CANX, MED14, BORCS5, LIMA1, UMPS, UBR5, TAOK3, IRS2, PABIR2, SUGP1, GPRIN1, HELLS, SRSF11, DIAPH3, C1orf35, SH3BP5, XPC, PRPF3, STK10, KATNA1, CDC27, HDAC1, USP5, ZNF106, SF3B1, NDUFB10, PHF2, NEMP1, HMGA1, GIT1, DNAJC5, ATXN2L, THOC2, ARK2N, TNS3, CTTNBP2NL, ANKZF1, EHBP1, PIEZO1, GOLGA2, FIP1L1, ATG9A, TEAD3, CDCA3, CHAMP1, IFIT3, AKAP17A, PBXIP1, EAPP, SUPT5H, SPECC1, GAS2L3, KAT8, TMPO, OCIAD1, CDK5RAP2, OSBP, SNRPA1, BRAP, MEPCE, PAGR1, PPFIBP1, THRAP3, TCF3, YAP1, PA2G4, KDM5C, SRSF8, NKAP, CIP2A, ZC2HC1A, PPIL1, EBAG9, LRBA, KIF22, PPM1G, SLC1A5, PAICS, LSM14B, CDC42EP4, PALM, MAPRE1, MPHOSPH8, SRSF2, CHD4, CCNL1, PALS1, DHX29, CCDC6, RCOR1, H1-4, ARHGEF5, PIKFYVE, EPS15, VDAC1, CLCC1, KHDRBS1, CAP1, SLC25A46, ACAP2, CSRP1, SLC4A7, PRKAB1, ZFR, WDR20, CEP72, PTS, PMS2, ASPSCR1, TFAM, SNIP1, BCLAF1, NMD3, ADNP, KIF21A, PI4KB, NES, HPS5, SCAMP3, LMNB2, BTF3, WAPL, TRIM47, SMPD4, ARGLU1, NR2C2, PNPLA6, HIRIP3, PDLIM5, UNG, CHD7, KIF14, IARS1, SSB, NELFE, SEC31A, HDGFL2, EIF5B, GOLGA4, TOPORS, TRA2B, PHLPP1, VRK2, BRD3, CD44, KMT2D, CHTF18, DENND4C, PTPN1, PI4K2A, LIG1, DDX21, PEA15, ZC3H4, ROR2, PBRM1, SGO2, ZZEF1, CAVIN1, ZNF384, LRRC47, EHD4, CBL, SUZ12, ROBO1, NPM1, CAD, CHMP2B, CUEDC2, PBK, HP1BP3, RB1, SRPK2, SERBP1, AAK1, REPIN1, RACGAP1, TOP2B, CSNK2B, GTF3C4, BMS1, DDX51, PRR12, CPSF7, PARD3, EIF2A, RNH1, TSC2, TLE3, TAF12, ADAM9, DOCK7, BAIAP2L1, CAP2, CCDC117, BRWD1, TTK, MICALL1, CHCHD3, SH3GL1, SLK, BAZ2A, ARHGAP4, MGRN1, VIRMA, LPP, ICE1, MACF1, MAPRE3, NUP210, COBL, OSBPL3, CNNM3, MBOAT7, KIF11, OXSR1, RBM26, PACSIN3, RBM33, RPLP2, DYNC1LI1, ZFP91, EEF1B2, SLC4A2, TPX2, CDC42EP1, TTC33, ATP2A2, SRGAP1, SLC38A7, RAMAC, USP10, RFC1, PPP1R2, PGK1, RPL18, ACIN1, PELP1, PHF3, DENR, YTHDC1, NCOA7, NFKB2, IQGAP1, ANAPC1, PXN, TTC7A, NUMB, APPL1, NCAPH, FGD4, MATR3, CARMIL1, MTX3, CDT1, HSPB1, PPIG, RPS27, ABI1, RBM10, ZBTB7A, JMY, SEC22B, SIRT1, DDX46, NOL8, TBC1D15, RBM15B, RARS1, GNL3L, CDK1, ARFGAP1, SOD1, WDR70, PNISR, HERC1, SF1, NIPBL, SLC4A1AP, TMEM230, TBC1D23, TANC2, IRF2BPL, DNAAF2, LTBR, HNRNPC, LARP1, SETDB1, EDC4, DYNC1I2, MYPN, PRKAR1B, TANC1, EP300, BCL2L13, TCP1, MRGBP, FLVCR1, RRAS2, MECP2, NSRP1, FOXC1, ARHGAP35, GPS1, UBE2T, CASP2, MCMBP, RBM7, SMTN, KNOP1, PSPC1, RNF213, STX10, TTC1, PSRC1, YWHAE, MRTFA, TAF9, TRIM32, ZNF609, PATJ, CNNM4, MLLT3, NBEAL2, NUP160, OGA, CAPG, RAB11FIP1, PKN2, MACIR, ALYREF, PBX2, HSPH1, GAPVD1, HEBP2, MTCL1, SPART, MBD2, SRRM2, SNX2, EHD2, CENPF, AURKA, EMD, NUP88, FOXK1, SENP3, ZNF830, PARN, IMPDH2, NUP93, HCFC1, PHIP, EIF2S2, BAP1, STRIP1, ESS2, BBX, ERCC5, MACROH2A1, SMN1, FRYL, CEP55, BOP1, ATF7, BSG, ASAP1, HMMR, NUP155, RIOK1, MAP4, PUS3, IKBKB, SMARCA5, HDAC7, GRAMD1B, APIP, CXCR4, CHORDC1, PYCR2, BRAT1, WDR62, AFF4, PSMD2, SART3, CDYL, TFRC, RAB8A, LIMCH1, PPP1R14B, EHMT2, HMOX1, ACACA, MCM6, ZMYM3, CPNE3, ATF1, PGAM1, EIF2B4, RPL22L1, PSMA5, POLR1E, GPHN, COIL, AIMP2, PRR11, NHSL3, RBBP7, ABL1, PTPN12, PSMA1, RICTOR, UBA1, OTUD5, SF3A1, MAP7D1, USP24, SLC46A1, LMNA, CELF1, MEA1, FASN, AVEN, NSUN2, PUM1, NDC1, STRN, GCC2, MYO9B, PRPF38B, RPS20, GTF2I, DGCR8, DLG1, PLEC, ZNF318, MAGED2, ZNF263, PYGO2, NVL, TP53BP2, HSF1, RPS6KA3, ARHGEF2, SHARPIN, EXOSC1, TWF1, CCAR2, SF3B2, DMXL1, PPP1CA, UBTF, ZNF280C, TNRC6B, SIPA1, CKAP2, CAST, MAD1L1, SNTB2, ARRB1, QSER1, APC, TMEM209, STIM1, CLUH, NF1, USP15, ACLY, TNS1, LYSMD1, PALMD, DNAJC21, SAP30BP, FKBP4, ATN1, PCBP2, CCNK, INF2, MARCKSL1, C1orf52, SRA1, RPS3A, SMG8, NUDT9, PAPOLA, CSDE1, MED1, EXOC4, ANXA1, INTS3, TAB1, SRPK1, RRBP1, TPR, PQBP1, BTAF1, TLN2, SLAIN2, LRCH3, PYM1, RMP64, PAXBP1, RBSN, MRTO4, PDLIM1, FLII, IRF2BP2, PLK1, BOD1L1, RPL7, CREBBP, RAB11FIP5, ARHGAP1, EML4, KPNA3, POU2F1, SPAG7, TLN1, SCYL2, PABPC1, AIF1L, DICER1, PEX16, PXDC1, SYNPO, KIF4A, SLC6A9, ANKLE2, MCM3, ZNF687, RECQL, ILF3, RELB, SLC35B2, RBM45, GATAD2B, SH3KBP1, NEMF, RAD51AP1, DAXX, COPS3, PLCL2, ANKHD1, AFAP1, POLDIP3, GTF3C3, PTRH2, RPS6KA1, POLD3, MPLKIP, STMN1, POLD2, BCAR1, CAMSAP1, PDS5B, OGFR, SPAG9, ARID1B, NCAPG, ANKRD17, SMG7, VIM, VAPB, MTMR6, CALD1, LRWD1, NFYA, POLR1G, GPN1, CTTN, CREB3L2, ZCCHC8, PDXK, SH3PXD2A, CEPT1, ABCF1, CHEK1, CTNND1, INTS12, PODXL, VPS53, PGM3, DNAJC2, NAA15, SLC16A3, UIMC1, MED13, MOCS2, TXLNA, RBM14, GORASP2, PHF6, RALGAPA1, NEXN, EIF3J, CBX3, RPS3, STAM, NOP14, CLASRP, UTP11, STRAP, HNRNPUL2, CASKIN2, DCTN2, PRIM2, SPEN, PRP4K, NUP153, SPAG5, FLYWCH1, WASHC5, EGLN1, CDV3, KTI12, TRIO, TSSC4, ITPR2, ZMYM4, LAS1L, SH2D4A, SAP130, ANTXR1, KLC2, SLC35F6, PUM2, RBM4B, CDK16, ENAH, H1-2, NOL6, TK1, ZNRF2, MTF2, DNTTIP2, PHLDA2, NAA10, BIN1, PGRMC1, TOMM22, MAP7D3, PLCG1, TRIP10, FBXO28, SLC9A1, MINK1, NME1, CAMSAP3, NOPCHAP1, MARCKS, FYN, NEK9, PHF14, SRRM1, CLASP1, HNRNPAB, NCAPD2, RBM6, NCAPH2, CDCA8, GLG1, SNRNP70, OSBPL10, PALLD, CUX1, HOXC10, SLC30A1, HNRNPDL, HNRNPL, WBP11, MYG1, SEC16A, RIC8A, USP8, MDC1, PAXX, SAFB2, SLMAP, POLA1, SETD1A, ALG3, CHD3, ARHGEF18, SGO1, TEPSIN, PTPN23, ELOA, SNX4, ILRUN, CLASP2, ANAPC2, PTDSS2, DDI2, DYNC1LI2, NCBP1, PRKDC, DHX16, CETN2, WDR44, MICAL3, PFKP, PSMA4, DDX39A, CXADR, FUBP1, ZNF217, YBX1, SCAF1, EMG1, COBLL1, CIT, SNX3, ELL, PIMREG, KIF2C, SLU7, SLC35F2, MAVS, MAP4K4, CDK12, HNRNPD, SVIL, ORC3, SCFD1, NR2C1, FEN1, GLCCI1, SPTAN1, BASP1, MELK, PPP1R12A, PSMD1, NIFK, ZC3HC1, ZC3H18, CDC5L, DBN1, SLTM, ORC2, SMG1, HSPBP1, TJAP1, BCL9L, CTR9, DIAPH1, LATS2, CD2BP2, DTX3L, AKAP10, NDC80, EEF1D, EIF4G2, IGF2R, MAP1S, RTF1, TRIM25, CWF19L2, MED26, LASP1, EGFR, OSBPL11, UPF3B, MIDEAS, KDM3B, RAVER1, PDXDC1, HNRNPA2B1, MTBP, MTMR14, PLA2G4A, SPECC1L, MID1, ADD3, HADHA, DNM1L, YLPM1, GFPT1, RPAP1, RBM5, CTDSPL2, PPP4R2, ACTL8, RRM2, LARP4, PIN1, ANKRD13C, MCM4, SRSF1, LMO7, PGRMC2, PABPN1, PDCD2L, TOPBP1, KRI1, RPRD1B, PRRC2A, MTMR12, EEF1AKMT2, HACD3, SLC39A10, PFKFB2, RBMS2, XPO4, UBXN7, STAT5B, KITLG, SLC3A2, EIF4B, MSTO1, HNRNPK, ATP2B1, C12orf43, PHGDH, SKA3, ANAPC7, SORBS2, LRRFIP1, CLTC, KPNA4, MYBBP1A, JPT1, TASOR, SRF, MISP, RAB30, PCM1, PTK2, SIPA1L3, C9orf40, CDK13, EIF5, HGH1, TRIM28, ARID2, NAPRT, SURF2, PRKCD, SNRPD2, HNRNPA1, TRIM5, CENPC, ABCA7, ZC3H11A, HAUS6, MTA2, ERBIN, HIRA, RBMX2, TUBA4A, CAAP1, MIA3, SEC23IP, MORC2, WRNIP1, RRP1B, DNTTIP1, WDCP, RPL27A, TAF15, MSH6, PYCR1, WASF2, HECTD1, KPNA2, PAF1, HJURP, HEXIM2, TERF2IP, DPM1, PPP1R13L, INTS9, KMT2A, CEP43, MADD, RAP1GAP2, SLX9, ZC3HAV1, SNAPC4, HSPA4, PRRC2B, PNN, INCENP, BAG1, BRIX1, MPZL1, ESYT1, WDHD1, ARPC1B, USP16, ZFYVE19, ARID4B, FOXK2, PARG, PSIP1, DOT1L, USP36, RALY, NAT10, LEMD2, KRT18, ZC3HAV1L, SRRT, PHC3, SORT1, SCAF11, COPE, KPNB1, DNAJC9, PODXL2, RAB12, RBM25, SRP72, DENND5B, VGLL4, KIF23, U2SURP, IL1RAP, HDGF, NCAPD3, NUP214, EZH2, FOXO1, BRD2, CDC6, TMX1, ARHGAP17, SRSF9, FAM76B, BYSL, MON2, PRKCA, USP1, ZBTB21, MASTL, ZNF148, DR1, MTFR1L, TAF2, EPN1, PCF11, VDAC2, SLC2A1, CCDC93, EHD1, PTBP1, COPB2, MARK3, DNMT1, RPUSD2, ABL2, UTP14A, VAC14, DDB2, NUP133, RBBP6, FKBP15, PRKAR2A, STK3, TMX2, TRIP11, CHAF1B, OSBPL8, ARHGAP21, EEF2, CHD1, FAM174C, NUP35, BAG3, EYA3, WRAP53, NOP2, RAB3IL1, NBN, ERCC6, PIAS1, SKIC2, TPM4, HTATSF1, TERF2, USP47, FCHO2, NMT1, HDAC2, MAP7

Column: elife-59885-fig7-data1.xlsx-Candidate_Mitotic_PP1_substrate-Unnamed_5
Genes (225): NCK1, SASS6, SUB1, SERBP1, ALG3, GAPDH, CNNM4, PEX16, WBP11, FXR2, NUSAP1, HDGFL2, GORASP2, DDB2, ZNRF2, TOP2A, ZNF263, TOR1AIP1, RPL7, PRPF40A, XRCC1, PRKDC, HMOX1, CAAP1, GAPVD1, ITSN2, MYH9, CANX, FOXC1, SUGP1, LARP4, FTSJ3, ITPK1, FKBP15, UFD1, TXLNA, PARG, VAC14, NOLC1, FCHO2, MAP4, SLC46A1, GIT1, ATN1, CD83, WDR70, THOC2, ZNF609, RBM33, PALM, MTMR6, HTATSF1, VPS50, BRAF, VPS26A, RBM15B, TNRC6B, SUPT6H, ATXN2L, AURKA, AIMP2, ABL1, EIF5B, BNIP2, TOP2B, USP6NL, TNS3, PKP3, STRN4, PDS5B, DLGAP5, HNRNPU, CDK5RAP2, VGLL4, ACLY, RNF113A, MED1, PTPN12, EPB41, CHD8, ZC3HAV1, LIMA1, RIF1, TACC2, HUWE1, TFRC, NAA15, NIBAN2, ILRUN, PDXK, ARRB1, CDCA2, ALYREF, APC, SETD1A, ZC3H4, NCOR2, BIN1, BORCS5, PSIP1, DBN1, SEC16A, SPECC1L, HIRA, LRRFIP1, SEC22B, MTA3, RNF14, NUCLEOLIN, RPRD2, SCAF1, MTMR14, RBM15, SRRM1, RFC1, KIF23, SLAIN2, RASAL2, SF3B1, H1-5, AHNAK, INCENP, PTK2, CLTC, SIN3A, ANAPC1, SPECC1, CAST, CLASP2, ARHGEF12, NUCKS1, PIN1, AHCTF1, SNX4, MCM7, EIF2S2, CHAMP1, ATF7, PLS3, YLPM1, EEF1D, BUB1, SRFBP1, MPG, ABCC4, TP53BP1, MKI67, POLR1G, CNOT12, SPAG9, DNTTIP1, MRTO4, LARP1, GTF3C2, RANBP2, TKT, ATXN2, UBE2O, PDS5A, MAP7D3, NMD3, ELL, PPP1CA, BAP1, CDYL, STRN, TERF2IP, CAMSAP2, PPP1R12A, POLD2, BRD7, COBLL1, KAT8, LEMD3, RPL8, FLYWCH1, ANLN, ZBTB7A, LMO7, PPP2R5D, PSPC1, BASP1, BEGAIN, UBXN7, AKAP13, TMPO, THRAP3, EIF4B, ZNF638, SVIL, BRIX1, ILF3, PCDH7, SRPK2, CTNND1, HMGA1, PCF11, ATRX, SF1, ARHGAP17, ANKRD39, NOP56, WDR44, EIF5, LEO1, SRGAP2, TRIOBP, SH3KBP1, DDX46, RAVER1, TPR, NUP214, MPRIP, KRT18, ZYX, EHD2, MATR3, MYBBP1A, GRAMD1B, CCDC6, NPM1, LEMD2, TJP1, SMG7, ECT2

Column: elife-59885-fig7-data1.xlsx-siCon_vs_1CB_Clustering_Output-Gene_names
Genes (1459): RAB30, CLUH, SSB, GTF3C1, CARS1, NVL, CPSF7, PHF8, SH3PXD2A, SNW1, RING1, NFYA, LIMA1, NIBAN1, STRN4, XRN2, CDCA2, CCNK, HNRNPA1, BRAP, TRIT1, ATRIP, SPTBN1, RPL32, PPP1R13L, PHF2, PAK4, SPECC1, GPHN, STRIP1, AHNAK, SETD2, SMARCC2, CSNK1E, ACTN4, LIN54, PTBP1, STIM1, PAN2, CLNS1A, MOV10, CKAP2, PEBP1, ZNF638, PNPLA6, TFIP11, EIF4EBP1, BLTP3A, USP1, DAGLB, DR1, EFHD2, HSPB1, MTFR1L, SH3D19, SIRT1, CD44, RBM17, PTK2, HEXIM2, SYMPK, PHGDH, RNF169, CUEDC2, LARP7, PDXDC1, VDAC2, GTPBP1, SAFB, TAF7, STT3B, SMARCD2, RIOK1, CDK12, CNOT3, RAD51AP1, SSX2IP, UCKL1, SPRTN, KIAA1671, TBCC, NUP133, MTA1, OTUD4, RELCH, FAM193A, NAT10, CDC26, LMO7, AFF4, FOSL2, GTSE1, SHARPIN, OGFR, RAVER1, SGO2, NFKB2, OTUD5, DFFA, CLTA, CXCR4, OSBP, PTPN9, KLC4, UIMC1, HMGN1, SMAD2, RIOK2, BAIAP2L1, ESF1, ARFGAP3, HIP1, FLNB, GPS1, TARS1, TCEAL4, RNF14, ERCC6, TANC2, RCC1, CLASP1, DHX16, TXNDC9, HIVEP1, RNF113A, SPEN, SF3B2, PRP4K, SRF, PODXL2, EXOSC2, BRD3, PRKCD, CAPG, ARPC1B, ZC3H4, PGAM1, DNMT1, AKAP13, SRSF9, CDV3, LATS2, NOPCHAP1, PPFIBP1, ZNF217, LUZP1, MACF1, HNRNPH1, ZC3HAV1, FEN1, SRSF2, MASTL, ANKRD13C, NAP1L1, PRC1, HMOX1, KIF2A, PCBP2, DOT1L, CAP2, VPS26A, BET1L, MARK3, BABAM1, PSMA4, EIF5B, CHCHD3, NKTR, SLC4A1AP, SF3B1, PDLIM2, NUDT9, CAMSAP1, PRKCA, NRIP2, PDS5A, CHD8, EIF5, HELLS, MBOAT7, IQGAP1, ASAP1, MTRR, PRKDC, RBM45, RBSN, MACROH2A1, CLCC1, CALD1, PHACTR4, COPS3, ASAP2, TRIM29, TNS3, DDX21, LARP4, LYAR, ECT2, MPZL1, VAPB, RERE, MTMR14, SKIC2, BAG3, MED13, NUDC, HMGCS1, SRSF8, DENND1A, ELL, RMDN3, TSC1, NCAPG, ARPC5L, NME1, TK1, BAP1, CREM, DYNC1H1, ZBTB7A, YBX1, R3HDM1, SELENOS, RPL17, CBX8, GRB10, ARHGAP5, ELP1, UBXN7, PHKB, SCRIB, RNF20, RBM10, ZNRF2, AFAP1, WDR26, ZNF609, VCL, MTA3, PSMD2, BLM, DSN1, EIF3H, SMARCAL1, PRPF38A, PHF6, KNL1, RREB1, SNX2, PHF3, ZCCHC8, ACACA, PPIG, MPG, SCAF8, CASP2, PDAP1, GOLGA2, ANXA1, NCK1, EPPK1, YKT6, SKA3, ATN1, OSBPL3, BCL2L13, VPS53, ATXN2, PELP1, SLC6A9, LMNA, MINK1, KTN1, HTT, KIF22, CHD7, CSTF2T, CDS2, ESPL1, PCNP, CDCA5, FANCD2, SLC35F2, EPRS1, CDCA8, RRAS2, NOL6, CHD1, LIN37, LARP4B, MED26, TERF2, TRIO, WDHD1, NBEAL2, KPNA2, COPA, SGPP1, KRI1, TJP2, PGM2, MARCKSL1, HIRA, EPS15L1, ZNF579, MED14, RBM12B, MADD, SMTN, HAUS6, ZNF106, RBM14, ASPSCR1, FMNL2, SON, RASAL2, GOLGA3, PFKP, SETX, ESYT2, NUP42, PRCC, SRRM1, SIN3B, CANX, PGM3, NUCLEOLIN, RBM25, ANAPC7, EIF2S2, PGRMC2, MED1, RRP8, PRKCE, CPSF2, SLCO4A1, DBN1, ADD3, GRAMD1B, ATF1, L1CAM, STX10, DIP2B, UNG, AVEN, LMNB2, WDR46, ANKRD17, HDGFL2, BBX, PARP4, PLEC, WRAP53, PYCR1, SNAP23, DDX55, MTX3, RSL1D1, STUB1, ATRX, MICAL3, SET, MIDEAS, MAP3K7, FAM174C, CD2BP2, SNIP1, ARHGAP12, MPLKIP, TCEA1, PIEZO2, SRSF1, PUM1, SMARCE1, WDR62, KRT18, SAP130, IBTK, UMPS, HNRNPA3, RPL19, ERICH1, PALLD, RMP64, NSFL1C, LIFR, IL1RAP, ARFGAP2, DENND5B, NMNAT1, YTHDC1, DCK, SLC2A1, SNRPC, HACD3, MAP3K20, MTBP, ADAR, CIC, UBAP2L, TAF9, GTF2F1, FLNA, CIZ1, TRIP13, DDI2, SCAF11, TGOLN2, COPB2, GTF3C4, PEX19, UTP20, CTTNBP2NL, CETN2, PCBP1, NCOA5, RACGAP1, CASK, ZC3H13, RIF1, SLTM, SVIL, MOCS2, CELF1, C9orf40, SRSF6, FBXW9, HNRNPL, PPP1R10, CAMSAP2, CEP55, RPS3A, CCDC93, DGCR8, KMT2A, CIAPIN1, MAP7, NUP155, FHIP1B, MAP4K4, ZC3H14, SNX3, ZNF687, DIS3L2, IKBKB, QRICH1, TKT, NAA15, SQSTM1, FANCI, VPS37A, HNRNPD, DENR, GORASP2, PROSER2, CENPF, MTM1, BCL9, CAAP1, PGM2L1, ZNF318, ANKLE2, EYA3, PCYT1A, SKP2, SZRD1, TAF3, DNAJA1, RAMAC, SGTA, PRR11, SLC46A1, MXRA7, HSPD1, DLGAP5, PHLDB1, MYO1E, XPC, CDT1, FLYWCH1, SIRT6, SMARCAD1, ATP2A2, SEC31A, G3BP1, RABGEF1, LIN9, SRSF11, SLC4A2, MAP7D3, WDR44, FUBP1, INTS12, FERMT2, RBM4, KTI12, STMN1, PALMD, MECR, VAC14, EP300, TPD52L2, GPRC5A, GSDMD, EHMT2, ERBIN, BSG, DNTTIP2, CCNL2, NHSL3, PGM1, LMNB1, JPT1, SLC12A4, NOB1, HNRNPUL1, ACLY, RBM26, LRBA, NEDD1, STX4, CDK11B, POLD3, ESYT1, GCFC2, RAB3IP, SYNRG, HIRIP3, RPS6KA1, TWF1, RAP1GAP2, ZC2HC1A, OSTF1, TRIP11, BRD8, DNAJC5, SPAG7, SYAP1, ZKSCAN1, ZFC3H1, STAM, GCC2, PTPN1, CXADR, UTP14A, YY1, BCOR, CPNE3, RPA1, UBE2S, CTNNBL1, NKAP, UBR5, MYO1C, ZC3HC1, EHBP1L1, CEMIP2, UFD1, SLC3A2, RHBDF2, OSBPL10, TRIM27, PI4K2A, RMI1, SLMAP, MEPCE, TBC1D10A, RRP12, MYO18A, NRDC, HADHA, SORT1, NUP88, ANAPC4, SCD, PXDC1, ACBD6, XRCC1, TTC33, DBNL, PRRC2B, RBM39, SAMD1, NOP56, RECQL, BICC1, ABCF1, ZNF639, HOXC10, APC, SLC35B2, NCBP1, HDLBP, SAFB2, SORBS3, TAOK1, ATG16L1, ARHGEF16, DPM1, NACA, PRKAR1B, SPHK2, ARID2, TOMM22, KLC2, RPRD2, SMARCA2, HJURP, CDC6, CPSF4, HLA-C, XPO4, BAZ1B, TTF1, CEP43, MCRIP2, ABCC5, CASC3, KDM5C, DDA1, MCM4, ACTL8, TOPORS, CC2D1A, FYN, CUX1, ANLN, BAZ1A, IPO5, BAZ2A, MAP1S, JMY, ABI2, PODXL, NUMA1, GAPDH, ARHGEF12, MECP2, HSPH1, FOXO1, CSDE1, NAF1, NPM1, GPN1, RBM4B, EGFR, HEATR5B, MISP, LRCH3, TASOR, EEF1D, HP1BP3, NUP188, CIT, HOOK1, GPKOW, NUP98, CAMSAP3, CFL1, CDK16, PKMYT1, ASMTL, RICTOR, NCAPH2, HSPBP1, GPRIN1, KITLG, TFDP1, SH3GL1, SIN3A, H1-10, NIPBL, DSP, ARHGEF5, AHCTF1, DNAJB6, PDLIM5, GAPVD1, TCP1, NCAPH, ARHGEF18, SCML2, SACK1H, ROR2, PTS, RARS1, SLC38A7, PABIR2, SLC7A5, MBD2, NGRN, RPL27A, ATF7, LIG3, EIF3B, NCAPD3, ASF1A, EIF2B4, GPCPD1, NUP210, ALYREF, GTF2E1, KIF20A, HTATSF1, ARHGAP1, PRRC2A, DNPH1, NDUFB10, PKN2, HDGF, SYNJ1, KIF4A, NUFIP2, FAM76B, CEP76, TUT7, CAV2, AKAP8, RPL23A, MKI67, GATAD2B, EGLN1, MYADM, PAK1IP1, DNMBP, PHF12, CNOT12, PPIP5K2, FCHO2, KMT2D, DKC1, KATNA1, ZFYVE16, IFIT3, TERF2IP, CAP1, FIP1L1, AIF1L, PAICS, SRRT, NBN, ZNF644, MACIR, PLEKHG3, MARCKS, APPL1, DSG2, DOCK7, NFX1, DDX50, EEF1B2, WDR11, RPTOR, TPI1, PLEKHA1, MCM6, THOP1, DTX3L, NHERF1, RANBP3, NOLC1, SMARCA4, PUF60, SRGAP2, MPRIP, MICALL1, POLA1, USP6NL, WAC, OSBPL11, NAP1L4, SLC16A3, AKAP17A, SNUPN, HDAC2, SNRNP200, LIG1, CCNL1, RER1, ZDHHC5, SUZ12, SRRM2, FRYL, ITSN2, RAI1, SERBP1, CGGBP1, TSC2, MON2, PNISR, BUB1B, ITPR3, RAB11FIP1, TRIM28, VIRMA, VGLL4, PRR12, DUS2, DDX27, DUS3L, BIRC6, EIF3J, PACSIN3, CHAMP1, TOP1, TMCO1, HNRNPC, LRRC41, BEGAIN, DICER1, ZNF446, MRTO4, EDC4, ATP7A, VIM, SCFD1, SCAMP3, EHD2, RNF213, MIA3, GRIPAP1, WIPF2, NUP160, UTP3, NOP2, WDCP, CTNND1, SPAG9, PABIR1, IRF2BP2, NUMB, YTHDF1, SH3BP5, HDAC7, TBC1D5, U2SURP, WDR75, RRBP1, NSUN2, RAF1, MYPN, TMF1, XRCC6, PAPOLA, INTS3, CD83, ATP2B1, EPB41L2, TRAFD1, XPO1, SUPT6H, HNRNPUL2, NUCKS1, PNN, CNNM4, RPS2, RPS27, NELFE, SLC45A4, FBXO28, METAP2, USP47, CCDC6, RSRC2, RBM15, PQBP1, MAP4, NFIC, EHD1, TOR1AIP1, PTPN2, WAPL, UHRF1, PPP1R14B, PBK, TPX2, TNRC6A, SSRP1, DIDO1, DDX5, PSMA1, INTS9, CDC42EP4, HUWE1, DCP2, NAPRT, GATAD2A, POLD2, BTF3, NAGK, RIC8B, USP24, BUB1, PALS1, TAX1BP3, ZNF280C, CHEK1, CCDC86, ADCY9, KHSRP, TFG, INCENP, BAIAP2, HERC2, UBAP2, TPR, COIL, PPP1R2, PDE4D, ZC3H12A, NECTIN2, CSTF2, SLU7, BAG1, DNM1L, CLASRP, SLBP, MYBBP1A, TEPSIN, DYNC1I2, TCF20, NUP153, PTPN12, MLLT3, HNRNPAB, TNRC6B, TCF3, ALKBH5, H1-2, RALY, DUT, MYO9B, RPLP2, LRWD1, PEA15, PRKAR2A, ZC3H11A, PDCD2L, SLC16A1, PALM, BAG6, BCKDK, CHD4, STRN, AKAP1, PDLIM1, POLR1G, RECQL5, SMG8, PIK3C2A, ECHS1, WIZ, TRPS1, CNNM3, ZRANB2, NIFK, GFPT1, NCOA7, ZFR, WDR70, GBF1, TBC1D15, VAT1, DTD1, USP8, MORC3, RAB3IL1, CARMIL1, CLASP2, ACTL6A, ERCC6L, BRIX1, WDR74, MRGBP, ARID4B, VDAC1, APIP, NDC1, DAB2, GNL3L, WNK1, PBRM1, ZC3HAV1L, RBM5, DDX51, NUP35, SNX4, RPRD1B, NEK9, PI4KB, SPECC1L, TOPBP1, REEP3, BRD7, SAP30BP, TMEM245, EIF4B, DDB2, KMT5A, KPNA3, NUP107, VAV2, VPS50, NDE1, PPP6R2, DCP1A, ZMPSTE24, DNAJC2, PUM2, OSBPL8, TIMELESS, SMN1, ERCC5, UBTF, CHLSN, PWP1, CRTC2, RPS6, TTC7A, EPB41, CEP170, BRWD1, PARN, RALGAPA1, AGPS, MRTFA, MED12, MFAP1, KIF21A, GIGYF2, STK3, MPHOSPH8, CEP72, KIF2C, SH3BP5L, LEO1, EZH2, PPP1R12A, FOXK2, DNAJC21, TTK, THOC5, NOC3L, TOMM70, TJP1, PDS5B, RFC1, BCL9L, ASPM, BASP1, DIAPH1, NUP214, AP3D1, OCIAD1, RPS6KA3, NMT1, PPHLN1, ERBB2, POLDIP3, PXN, AAK1, YWHAE, NSD2, COBL, TMPO, POU2F1, SYNE2, UPF3B, KIF13A, ANTXR1, MLF2, YRDC, CLIP1, EMG1, LPCAT2, ZNF148, DNAJC9, LYN, TRIM24, HEATR3, SRCAP, PPAN, TTC1, BCAR3, ELOA, WRNIP1, UNC45A, PPM1G, ABI1, MCAM, SRFBP1, HDAC1, EBAG9, PABPC1, STAT5B, MTDH, YAP1, DDX20, HNRNPDL, USP5, STAMBPL1, SUB1, CDC27, ACIN1, LASP1, HMGA1, EIF4G1, PGK1, TOM1, TSNAX, PHC3, SNRNP70, NASP, MAPRE3, ZEB1, TICRR, RBBP6, FKBP15, ARHGAP35, NUP50, CCDC124, UBA1, ORC3, PHLDA2, NOP14, PHIP, ZNF592, ADNP, RANBP2, CAD, EHD4, NAA30, EIF3E, SNTB2, NR2C2, BRAF, EXOC7, EAPP, ZNF512B, PSMA5, TOE1, HPS5, RTF1, RAB20, ZZEF1, CBX3, MYCBP2, REPIN1, TUBA4A, CDCA3, YEATS2, CAVIN2, ZNHIT3, ELAVL2, WASHC5, MAVS, BOD1L1, RAD18, ERCC4, PARD3, RAB12, UBR4, WDR20, CSPP1, EMD, ZNF263, PSRC1, ANAPC1, BCR, GYS1, BRD4, KDM3B, PPP1R3D, PPM1H, STRBP, UTRN, TGFBR1, PDLIM7, MYH10, INPPL1, NCAPD2, SMPD4, ZFYVE19, SLC1A5, SND1, ZMYM4, IRF2BPL, INF2, SRGAP1, DIAPH3, TMEM209, USP7, FASN, CDYL2, FOXO3, CIP2A, CHMP2B, RBM33, PABPN1, HCFC1, TAOK3, USP10, DCUN1D5, SCAF1, TOP2B, ZMYM3, TRIM25, TLE3, BCAR1, TNS1, SEC16A, TOP2A, SMC4, USP36, U2AF2, RPL12, ZFYVE9, KLC1, PPFIA1, EYA4, NEMP1, DHX29, PPA1, EDC3, BRD2, RNF214, SLAIN2, MEF2D, FKBP1A, RSF1, GTF2I, ATF7IP, PDCD4, RAI14, EIF4ENIF1, PHF14, HSP90AA1, ABL2, EPB41L1, IGF2R, TMX1, SRA1, GOLGA4, PAPOLG, YLPM1, RRM2, ARID1B, COBLL1, EIF3F, HGSNAT, C12orf43, ANAPC2, ITPRID2, SF3A1, ANKZF1, PPP4R3A, SMNDC1, CTPS1, PARP1, HNRNPK, PCF11, TEAD3, FTSJ3, EHBP1, SLC9A1, CDK13, PFKFB2, ITPK1, DHX32, LYSMD1, SF1, PA2G4, GLG1, PPP4R2, NOL8, MTMR12, DNAJC1, PHRF1, PKM, TAF10, ARHGAP4, TRIOBP, GCN1, NAA10, PACS1, TMEM237, MAP3K21, MFF, ZNF384, SNRPA1, GOLGB1, PPIP5K1, MATR3, NIBAN2, ARL6IP6, LIMCH1, SRPK1, PGM5, MITF, TRIM47, ZNF326, GLCCI1, NELFA, PPP1R18, TACC2, ZMYND8, GPATCH8, KIF23, NEXN, STIP1, RBMX, ARK2N, NFATC2IP, KIF18B, ANKHD1, MCM2, ABL1, SPART, MCM7, ARHGAP11A, CRTC3, PCM1, PTDSS2, TRIM3, ABLIM1, KNOP1, LSM14B, CTDSPL2, MAP7D1, WWTR1, MTFR2, POP1, BPTF, CHD3, LSM14A, TP53BP1, EIF4H, RBM6, CSRP1, GSS, ORC1, PIN1, RANBP9, NUSAP1, MEA1, ZBTB21, PIAS1, PYCR2, AP3B1, RBMS2, ATXN2L, LRRFIP1, ABCA7, MARK1, ARHGEF2, BIN1, FLII, C1orf52, TANC1, PLS3, BCLAF1, IRF2BP1, KMT2B, ARHGAP21, RNF31, TRAM1, RAB31, EPS15, PPP2R5D, HNRNPA2B1, RPP25, KPNA4, BRAT1, RNF40, ACAP2, DYNC1LI2, MSH6, PATJ, PTPN23, ZC3H18, NEMF, UBE2O, SH3KBP1, RAB11FIP5, TOR1AIP2, STAU2, RPL18, PGRMC1, NUP93, LGALSL, FXR2, PPP6R3, ATG9A, HMMR, RBM15B, FLYWCH2, MTMR1, DDX3X, CCDC88A, CREBBP, SIPA1, NFKBIE, SHTN1, NCOR1, OGA, RBBP7, NAV2, TCOF1, NES, EPS8L2, CENPC, CAST, BMS1, MLKL, RRP1B, SORBS1, DENND4C, SURF6, TJAP1, TFRC, KPNB1, RCOR1, SPAG5, OXSR1, PLCL2, BACC1, SUV39H1, PRKAR1A, NRF1, SORBS2, PRPF38B, MDC1, NCOA2, MTA2, ILF3, SYNPO, WWC1, LARP1, RPUSD2, SOD1, ARHGAP32, ZYX, TSEN54, SLC12A6, BYSL, KIAA1143, NFAT5, PHKA2, GAS2L3, RIC8A, ITPR2, SMARCA5, IMPDH2, ARGLU1, THOC2, VCPIP1, FNBP4, MARK2, DCTN2
